Paper: PMC5533759 (part 1 of 2)
Gene lists read by software from the paper's tables and supplementary files (Rummagene). Names were converted to human gene symbols, whatever the organism studied; row order is not kept.

Column: 41598_2017_7161_MOESM3_ESM.xls-Sheet1-Table_S2_Differentially_expressed_genes_between_livers_and_corresponding_PBMCs_in_the_cohort_of_Indian_patients_with_severe_alcoholic_hepatitis
Caption: compared with the respective PBMC transcripts and DEGs were identified (Fig. 1B and Table **S2**)  Supplementary Table S2
Genes (1633): PRG4, RPGR, PRKAB1, CHAD, PLAC9, HAAO, SBDS, GPSM3, RASD1, CTXN2, USP15, OR4C12, DOLK, OLFML3, SUMF2, P2RY13, GUSB, METTL6, HAND2, LYVE1, TAS2R13, ATP5IF1, ASGR1, CATIP, C1R, IQCC, FBXO17, ACAD9, RWDD4, SLC30A10, F2, ITIH3, GPR141, CLTA, RPL4, A1BG, EFCAB6, UGT1A6, PAQR6, DFFA, RAB15, DECR1, TRIM73, TNFSF13, GJB1, C14orf132, SETBP1, PABPC5, PFKFB3, C3orf38, TRAPPC4, PSMB4, AGRN, ARHGAP23, IRAG2, G6PD, WDR73, RPN2, ITIH4, TGIF2, CD300A, IL32, GOLGA4, GOLM2, PDGFRA, ABCG5, ZBED3, CNKSR3, GHR, C5orf58, INHBE, MPHOSPH8, RIDA, ANGPTL4, DIO1, DIAPH2, SIRPB2, GALM, PLGLB1, EIF3CL, NUDC, NDUFC2, ITIH1, CFI, CCL16, CYP2C9, CFB, PTMS, GSTT1, AQP1, DHFR, NR0B2, BAAT, EEF1AKMT3, GLYATL1, PABPC4, EFNB1, C2, LRG1, LARP1, CD248, ZBTB4, FOXB2, CKMT1B, QNG1, TST, VTN, GBA2, ASL, CELF2, CSF3R, NTN4, GLTPD2, TMIE, CLEC1B, CYSTM1, ARL17B, GCA, C1orf122, IER3IP1, AZGP1, NRP2, LRP5, CHST7, ZC3H10, ANP32B, EHBP1, SGPP2, PCBD1, ZNF768, ITGA4, LEO1, ATP2B3, ADH1C, TAGLN, SAA4, INS-IGF2, NUCKS1, THBS2, SPRYD4, STAU1, AMOTL1, LCE1E, SEPTIN11, MARVELD2, TRIM15, CADM1, OPN3, TMUB2, ARFRP1, MRPS24, NDUFS3, HSPB6, C4A, ZNF585B, PEX11B, ZNF275, STBD1, GGT5, SLFN14, ACY1, PSPH, ZNF622, SHANK3, IFNE, NFIB, PPIL1, FTL, NFKBIA, OR2S2, ZBTB25, COL3A1, TFEC, ZKSCAN1, ITGA6, ACSM2A, PCOLCE, C1orf115, C1QA, IGFBP1, MLXIPL, UNC5CL, PKLR, TMEM45A, WDR55, MRFAP1, ACSS3, NECTIN2, RPS4X, CLC, CBR1, FH, GSTA1, PRPF40B, MLYCD, EVI2A, SENP3, PDZRN3, SCTR, GBE1, IL17RC, ACADM, PIGR, NIPSNAP1, HIRIP3, CRYZ, FXR2, TRAK2, ERGIC3, GSPT2, PRKCSH, SPDEF, MGAT4B, RHCG, ALDH1A1, TUSC2, RHOB, DEGS1, MAL2, UGT1A9, GPRASP1, ENTPD5, RWDD3, TLNRD1, HS3ST5, EIF3M, MDH2, ZNF263, NCR2, OTUD5, DDT, WWTR1, LIPN, S100A8, ID1, GABBR1, SYCP1, QPRT, OAZ3, PROX1, CDC23, LUC7L3, ZNF579, POR, HPR, PGBD3, KCNS3, MRPS12, PMM2, PECR, RPS20, SULT2A1, TPM1, CLDN1, HS3ST3A1, LRRC1, FGG, NFE2L2, ELOC, DDOST, GANAB, GSR, AKAP12, ZNF160, GOLM1, CYTIP, PHLDA3, PRDX2, HNRNPU, FOSL1, USP17L1, ODF2, LRP10, LMCD1, COL18A1, GLRA3, CTSB, TNS2, MRGPRX3, FLNA, VAT1, IVD, RD3L, HUWE1, LSR, C1QC, RGS18, RAB13, BCL2L1, ZHX2, PLEKHA5, AKR1B10, BPHL, NFE2L1, MRTO4, APOL1, TPM2, ACSM2B, TCAIM, EMILIN1, LXN, C6orf89, TRUB2, COX20, TRIM34, SLC12A2, CCN2, FOXN3, PLEKHA4, FTSJ3, NOTCH4, STARD10, APOA5, TTLL1, RPL26, GPC6, DSP, CDC37, PDIA4, MSC, MYLIP, DLC1, TMPRSS6, TMT1A, UBAP2L, BPIFB3, TIMP2, PTGR1, SLC16A6, TNFSF14, ZNF513, PKP4, RRM2, CBY3, TMPRSS11D, HSD17B6, PTGES3L, IZUMO1, ITGA2B, MRPS10, OR5A2, PLPP6, PYHIN1, USO1, CYP2B6, GLIPR1, FUOM, HAO1, SPP1, COPZ1, CLDN23, ZBTB20, MRPL40, SCCPDH, MRPL20, OSGIN1, STAT2, SOCS6, LRRC37A3, PVR, C9, MAN1A1, NR2F2, VHL, OR11H12, HPN, CLDN7, DDTL, B3GALT1, TNFRSF12A, HINT2, SLC22A8, RILPL1, HPX, GPR183, LAPTM4A, FAM3A, RAB27B, GPR37, RRS1, MORF4L2, RCAN2, PPP2R5E, ZBTB47, OR4M2, CCL5, PEX19, GPX3, TRIM64C, ZNHIT2, TOMM5, ZNF557, UBTF, ELOB, RPN1, TRIR, NOP56, GALR1, HSP90AB1, ALLC, GKN1, ARL6IP1, PLA2G12B, TRIM77, SLC60A2, SERBP1, LCMT1, C1S, ASCC2, FTCD, S100A9, ESF1, BANK1, EIF4EBP2, TMEM204, PPDPF, PCSK9, C1RL, NHERF2, MAB21L2, GORASP2, PEA15, CD300C, RPS4Y1, CDK14, BTNL2, AGMAT, HSPH1, RGN, UGT2B10, MIA2, PLIN5, ZFP36, HPD, CER1, AEBP1, SDC2, SERPIND1, MUSK, OR6P1, AP1S2, ALDH2, IRF2BP1, CYP2C18, CUX2, C1orf105, THAP5, MPZL1, SPDYE5, RAB3D, SELL, PALM3, LILRA2, NUCB1, VWA1, EPS8L2, PPP1R3B, S100A13, SLC38A4, MT1G, CYP3A7-CYP3A51P, HMGN5, FAR1, FBXO22, MFSD2A, DCBLD2, PNPO, ZNF253, VPS52, SNTB1, TNFRSF10B, RBMS3, SNCA, CASP9, KIF3A, SH2B1, MYO18A, TNFSF4, SERPINE1, UBP1, RBP4, PELP1, KNG1, FBLIM1, LST1, UGT1A8, ZMYND11, CGNL1, HDAC8, NDUFV1, PLOD2, IDO2, DGKI, HAX1, SPTBN1, ST3GAL6, PTPN22, PCDHGC4, LTBP3, S100A12, CFTR, MOGAT1, OR11H1, RAB6A, RPL7L1, CYP8B1, SLC6A11, BACE1, TCEAL3, CPOX, ANGPTL3, PRXL2C, PABPN1, MASP1, RPL27A, LIME1, PIPOX, UGT2B7, LYPD1, CORO1A, CSN2, PCYOX1, CDKN2D, ATRAID, PMF1, MESD, FYB1, PRKCB, CST9L, PTPRF, SYNPO, MS4A6E, FGL1, RGS21, GPR25, TNFSF8, MFAP4, LGALS4, TTC39C, ZNF747, FASN, CCL21, ZEB1, POU3F3, COX5B, TF, CTNND1, LRRC39, RHD, HSPB1, ECH1, RELT, SLC7A7, SLC13A5, ROBO1, MAP7, SERPINF2, SPON2, OR52H1, PLK2, HMGCS2, CASP6, CEP112, BACE2, AKR1C3, TSPYL5, SNX7, ELP3, FAM171A1, COX4I1, RPL12, REEP6, TOR1A, SOX18, PSMD13, EI24, PRR20E, HOOK2, PRKAB2, NUP62, NHSL3, PIGY, PHKG1, GPKOW, GXYLT1, SERPINH1, MTMR8, SLC35A2, PTPRK, MMP7, CREG1, SDS, SLCO2B1, CLEC14A, SYNPO2, MRC1, IL13RA1, SAA2, CLEC4D, LDLR, SEC62, FAHD1, UGT2B4, SMIM14, NME5, SYCE2, MORC4, HSP90AA1, HRG, CNBD1, FIP1L1, SRGN, SEPTIN4, OTC, CADM4, AGBL5, IQCJ-SCHIP1, VKORC1, CRACD, OMG, C8G, CYP3A5, FNDC4, UAP1, RPRML, MTNR1B, POTEF, RPL39L, TMED2, EPRS1, ZNF664, OR4M1, VCP, RPS14, CATSPER4, APOF, AGT, AKAP8L, IGFBP3, TMEM176A, GALNT18, ARMS2, TMEM192, EVA1A, BDP1, KDELR1, PRDX4, UGT2B15, DEMA1, RBMY1A1, LONP2, CDH12, ARPIN-AP3S2, URGCP-MRPS24, CYB5A, SKA2, SOX9, CFAP52, THY1, CRP, P2RX4, TRIML1, ANXA6, MRPL13, A1CF, APOO, CYP20A1, HOXA1, EPHX2, RPL3, TPBG, UBD, CD226, CHCHD10, LYRM4, S100A16, PRODH2, SEPHS2, ADRA1A, ZNF551, AGTPBP1, SDC1, PRKCD, ARHGEF35, HCAR1, IKZF1, MRPS18C, ST6GAL1, ORM1, PLPP3, MT2A, RARRES1, CTSZ, RPL23A, RAB43, C11orf96, DEFB105B, PES1, PALLD, CTPS2, SNRNP70, USP21, MARCKS, RTKN, ST13, PNMA5, TRIP10, IMMP2L, FZD4, MAT1A, HP, CXCL6, CALD1, AMBP, AHSG, SLC5A12, DCAF8, PXMP2, PCK2, SENP7, DCTD, FBXO25, SYPL1, PDE6G, TMEM176B, EEF1G, OR51A7, NHP2, TNFSF13B, DCDC2, MTSS1, LPP, SAA2-SAA4, TNS3, CYP2A7, AGPS, HDGF, ANG, OPTN, WSB2, TUBB1, NR3C1, RBM42, FKBP9, TDO2, HIPK2, RBMS2, CMPK1, SAFB, RPS17, IMP4, ROMO1, ABCB4, MAP4K2, H2BC5, RAD23B, NID1, NUF2, MSH2, CD53, SERPINA4, BMI1, VPS72, ATIC, HSPA8, TAF6L, YJU2B, CD48, FREM3, ACBD3, STMN2, ARHGEF26, PCDHB5, SHROOM1, LAD1, C12orf57, ZNF785, C1orf198, C19orf18, TMBIM6, MAGT1, KDELR2, FMNL1, KIF1C, SYCN, RNF128, SNRNP25, C3orf80, SPON1, CTXN1, HS2ST1, PEX6, OPN1MW, MYO1D, APLNR, SNURF, CSRNP2, RPL17-C18orf32, AKR1C1, FAM181B, ASIC2, ARL1, TSHZ2, ARG1, DEPP1, SEMA4D, NMRAL1, OR8A1, THAP8, LRRC8C, TIMP1, CCDC152, HNRNPA0, LEAP2, ZDHHC24, GADD45A, PARD3B, TIMP3, SULT1E1, TJP1, PLPBP, FANCC, YAP1, HABP2, PGPEP1, HSD11B1, NFIA, HSPA1L, AGPAT1, SLC27A5, CREBL2, PRKD1, DENND1C, FLOT1, FAM156A, NGRN, ITGB5, TRNP1, EDNRB, CLDN3, ORM2, PC, CFHR3, EID1, F12, HGH1, ABRA, LARP6, ZSCAN16, CCDC3, ZNF566, DIPK1C, TMEM160, EVA1C, SGK3, APOBEC3B, CES1, RNF170, SPAG1, SEC61A1, DNM3, WNT4, ACTA2, BAALC, LTBR, TRG, F7, SAR1A, SCOC, KLHDC10, OR6B3, GDF15, NOL7, SPATA13, GLS2, SLC13A4, DDAH1, CCAR1, UGT1A4, TMEM178B, EPHX1, AKAP1, KLHL34, FNTB, TP53AIP1, VEGFA, APCS, C1orf185, EBNA1BP2, CXCL11, DNAJB1, MIF, FLNC, SKIC2, VAV3, PLEKHA6, COL4A2, MRPL34, PPM1D, PLA2G2A, SPATA31A7, MT1E, APOA1, EIF2B4, SESN2, TUSC1, NUCLEOLIN, OR10H5, HADHA, TSR3, ASMTL, KANK2, SPN, TAGAP, CP, PLBD1, GOT1, CNTN3, KRTCAP3, GOLPH3L, SHROOM3, MCEMP1, PSG2, BEX2, LGR4, FNDC3B, TMX4, HOMEZ, SYCP3, LYZ, PCK1, L1TD1, EGFR, GMPPA, RHOD, CD63, KEAP1, CDO1, MIXL1, APOC1, TEX264, CIAO1, CTSL, LAMB2, REN, TMED9, TMEM225, CDC42EP1, C3, SPATS2L, CHPF, TLR8, BCL2L12, OR52J3, PRPSAP2, ERBB3, SPATA9, ATP5F1A, SH3PXD2A, IMPDH2, CAVIN2, EVI2B, PTGR2, TAS2R43, CXCL2, AP1S1, UTS2, FERMT3, SLX1B, A2M, ITGA7, CNPY2, UGT2A1, ZNF552, HYOU1, ALDH3A2, ABCA6, GPT2, SAFB2, HYAL1, JTB, FGA, UBB, AKR1C2, SERPINF1, PLA2G2E, TFR2, C1QTNF1, NOM1, MSTN, PRDM5, UTP14C, MAGI1, TPST2, PKIG, PFDN2, ECI2, MMP14, FAM156B, ZNF716, PSTPIP1, CORT, EDEM2, COMMD4, PCCA, MAOB, COL14A1, RTL9, GIPR, NPAS2, KRT19, IL15RA, MED18, MYH10, SMAD5, PTPRS, NUP88, PHF1, APOB, POFUT4, C6, SERPINB2, BMP5, GPATCH4, OSCP1, CCDC134, CLEC4E, IRF2BPL, ZHX1, MRPL17, FGFBP3, LHFPL6, DMAC2L, KDM8, RCN3, NOB1, SRRM5, WFDC11, REP15, CHMP3, GPAM, CPS1, CLDN15, GPNMB, GPC4, OR10A2, RAMP2, KLRF1, CLU, LAMA2, DHTKD1, AGTR1, ANGPTL2, ZNF846, ZSCAN21, C4BPA, MYLK, ABCD2, TLE4, SERPINC1, MAN1C1, PEBP1, NAT8, SMC1A, C1orf167, CUL2, CYP2C19, CLIC6, IGFBP7, NIBAN2, ARFIP2, PTPRM, GPC3, APOE, PCYT1B, ANXA2, NOP53, AP1S3, PRAP1, AQP3, EMB, PGCKA1, VCL, CD69, PGM5, CCND1, RBIS, NUDT16, SPATA31E1, ZNF445, CANX, TTC36, JAGN1, C1orf162, LAGE3, OR52E8, PTPMT1, CEMIP2, CCNB1IP1, INMT, GTF2F1, PODN, UGP2, ENAH, CHRNA10, MYO1B, CYP1A1, EPHB4, DAXX, CDH1, NDP, RASEF, IL12RB2, DCPS, RPL15, CYRIA, ITSN1, CYP2A6, ECM2, MMP8, EIF3J, FILIP1, TAT, ADAMTS1, F8A1, RILP, NPR2, LGALS9, NFKBIL1, PALM2AKAP2, CPT2, SEMA5A, GMFG, COA3, EHHADH, QSOX1, ADH1B, MGAT2, PLCXD3, HKDC1, CREB3L3, CD52, PGP, COL1A1, ALDH4A1, PLG, SLC46A1, CAMK2N1, PHYKPL, ST6GALNAC6, LDOC1, C7, NELL2, SEPTIN10, CFP, CCT6A, HSPA1A, FKBP2, APBB2, MMP3, ATP1A1, ZNF428, RBM25, MNDA, CHRM5, LRP1, CA8, PPBP, MRPL11, MYH14, MACF1, CRCT1, MAGEA4, HOXB7, SOD3, SPR, CBLN2, ART4, TCEAL9, ESX1, ZNF544, CAPN13, TCIM, CLEC11A, TMT1B, RNASE4, APOA2, LACTB2, ACP2, LYRM1, ZBED1, NDUFA3, HNF4A, NDN, SLC38A8, ATG3, ALDOB, CENPB, TMEM14A, PANX1, G6PC1, EFNA1, ANGPTL1, PF4V1, KRT9, GPCPD1, FN1, ZSCAN32, LAMB1, TREM1, SUMO2, TGM2, CFH, BMPR2, HSPB8, PTPRG, SEPTIN8, ITGA9, PPP1R17, RANGAP1, TTR, NNMT, HMOX2, CSAD, RPS6, AOX1, FGFR2, RUNX1T1, PDHA1, PAH, AFMID, NXPE2, GCAT, LRRC25, PHACTR4, SRRM2, UACA, HS3ST1, SPATA31H1, STX19, ANTXR1, RMDN3, ZNF563, TLCD4, SAT2, NAV2, FXYD1, PTPRC, OR8I2, ATRN, AADAC, F10, CITED4, TNFAIP1, TKFC, IDH1, APOH, NRGN, EIF3C, USP9X, FGL2, NIT1, RNASE10, DNAJC7, RTL8A, NT5C1B, PLEK, SLC35D1, MS4A14, DHX32, SERPINA10, ZNF594, YRDC, C10orf95, AGXT, RBFOX3, NOD1, APOC2, ALAS1, MSANTD2, LAMTOR4, SERPINA6, POLD4, GFI1B, SPO11, ADGRF4, SAA1, KCTD4, VNN1, POLDIP2, HEXIM1, ITGB3, SERPINA3, TGFBR3, CARD16, CCDC142, CDK5RAP2, LILRA3, PCDHGB5, CRISPLD2, SIX6, AMACR, ITIH2, TSPYL1, SLC39A7, PLGLB2, HSP90B1, TRIM56, ADAMTS12, CAV2, VWC2L, SHMT1, LIMA1, AKAP19, MYO1E, CLK2, HSPA5, SOX12, PON3, FSTL3, ST8SIA4, C9orf72, SLC25A47, PTP4A1, EIF5AL1, SORD, EIF4B, TRAF4, PCDHB14, MEGF10, TMEM253, POU2AF3, ZNF22, APOC3, ZNF37A, EIF5B, UPF3B, DIO2, BCKDHB, KANK3, GP1BA, GC, EAF2, NFATC3, ARRDC4, PPP1R3C, PPARA, INSR, OR8S1, FKBP3, S100A5, PLP2, H3C14, PF4, RBMY1J, BCL2A1, AKR1A1, NUGGC, TLCD4-RWDD3, ICAM1, LIFR, H2AC6, GAGE12H, MSGN1, FMO3, NPFF, PSD3, KRTAP12-2, EBP, UGT1A10, WDR88, GLUD2, PLSCR5, PRR23E, OR1L1, PIGP, LPIN2, FCGRT, CRIM1, NUPR1, TTC23, BPIFB2, ADH4, HJV, SCP2, CPB2, LAMP2, FGR, PROC, DEFB105A, PIK3C2A, AARS1, ADPRHL1, OR51E2, PRSS23, LCE2A, ACRV1, PLS3, NUMA1, BEND2, GOLT1A, ETFB, CENPN, ABRAXAS2, CAVIN1, FOXO3, ASH1L, TMUB1, LUM, AMN1, STPG3, ASGR2, S100A4, AGBL3, ADH1A, TNS1, IL5, RRBP1, RBP1, BCL9L, TIMM10, ADGRA2, CDKN2B, F9, SELENOP, PINK1, SOWAHC, AP4S1, ZNF443, INSYN2B, ADAT3, AANAT, CNN3, ABCB7, FAM120C, BHMT, ATP1B1, SLC39A14, CES2, ELAVL4, ARPC5L, CHAF1A, MED9, INTS8, MLEC, DNMT3L, MAGEC3, AK3, PRELP, MPST, MIEN1, SERPINA5, ID4, GRINA, ODAM, AJUBA, CCDC80, OARD1, OR1K1, ZG16, MRPL58, ZNF440, ANKH, DSE, RDX, IGIP, AKR7A3, ORMDL3, GNMT, CALR, OR52B6, ZNF205, REC8, ZFHX3, OR4F15, SLC39A5, XTBD1, ITFG2, CECR2, TMEM70, PCGF5, ONECUT1, IGFBP4, ZNF497, MMP10, CTXN3, MYO1G, CTSD, NDUFC2-KCTD14, GZMA, COL5A1, EIF3B, PTPRR, ARSL, LRRC8A, MRPS26, LATS1, PTGFRN, TCEAL4, HDLBP, EID2, FCN1, FBXO48, TRANK1, KLRC2, GPR132, LASP1, SLC6A3, DPT, GAGE2C, RARRES2, DDRGK1, EPAS1, ACADVL, MREG, ZNF75A, UQCRQ, GPR55, RBP5, ATF5, TM4SF1, CDIPT, EVC, LARGE1, ZNF304, CFHR1, H3C4, FBXL7, CCL15, CCKBR, OR6B2, PEX11A, CCR1, SAMSN1, CLN3, B3GAT1, HACD4, TEKT2, HCAR3, KRT7, MTBP, DPYSL3, CAMK1, CD81, HECTD3, PHB2, C1orf141, TM4SF4, INHBC, ACOT2, PIAS1, BGN, ZNF532, C10orf105, CXCL12, RPS7, SOD2, RTL8C, MDP1, EFHD1, UPB1, LIPC, COX10, GNPTAB, OR2A7, YIPF3, SLC31A1, FABP1, SERPINA1, BHMT2, TRAM1L1, RFTN1, VSIR, ZNF654, TAS2R19, VASH1, CD79A, ALDH16A1, NLE1, SLC34A2, GPRC5C, ERLIN1, IGF1, FGB, LGALSL, ZNF84, RBAK-RBAKDN, GATM, MRPL12, CUL4A, RPL17, PROS1, HTATSF1, ABHD15, TMED7-TICAM2, RBBP7, SQSTM1, CCDC47, MYH11, SERPING1, ERICH5, CHCHD2, OR13C5, CHURC1, RGS5, MST1, ZNF593, C4B, RBSN, SFXN2, TSPAN6, NUDT2, CLUH, LRRC41, ALB, KRT18, APOBEC3A, BICC1, NMU, ZC3H13, MAF, FILIP1L, H2BC21, PHLDB2, MYO10, FSCB, LBP, PTPN6, TIMM29, MAP1B, IFNW1, MGAT1, FAM9C

Column: 41598_2017_7161_MOESM8_ESM.xls-Table_S7A-Table_S7A_List_of_1_188_genes_involved_in_proliferation_cell_cycle_and_mitosis_according_to_Gene_Ontology_Database_www_geneontology_org
Caption: cell proliferation, mitosis or cell cycle, and established a list of 1188 genes (Table **S7A**)  Supplementary Table S7
Genes (1157): PDE8B, TEX12, PTTG1, DIPK2A, MYCN, MSH2, IFNA21, ACTRT1, CDK2AP2, MAP3K21, OXSR1, CXCL6, SEPTIN14, TNS4, TNIK, MYO18A, MAP2K7, NDE1, KLHL13, SFMBT2, TUBGCP5, DYNC2H1, RALGDS, MYBL2, TNFSF9, PLK5, HDAC3, EIF2AK2, SSTR5, PTK6, CDK7, RAPGEF2, EMP3, FER, TENT4B, FBLIM1, MYO15A, NACC2, PPP1CB, PIM1, MS4A7, TUBB3, NR2E3, TSPY1, ING2, PRC1, PLK2, TMEM202, DNAH1, RINT1, DEUP1, MS4A12, TNFRSF4, CALML3, CDKL5, DNAH8, MAP3K4, E2F2, DNAI1, TUBB2A, AKAP8, TNFRSF10B, HGF, FGF21, PIN4, CDC26, PSME1, ACTRT3, CTAGE4, MS4A10, CDKL3, PTPA, MS4A3, MYCL, ERCC2, SLFN5, MAPRE2, SCML4, DNAI2, HERC1, FAM47E, SLFN14, IFNB1, LTO1, CKAP4, AKAP8L, ACTR8, PRP4K, DNA2, CDCA5, NANOS2, E2F6, CCNI, MAK16, SDAD1, BCL2L11, PLK1, TUBB, JUN, EREG, TTC28, NCAPD3, XRCC3, MYH14, KLHL41, CCNC, SETSIP, CDK17, DNAH9, E2F4, CDK20, IFNA2, STK39, COPS2, GSG1L, CCNL1, DCTN2, S100A10, ABI1, RPA3, NFYB, BTK, STRADB, NAP1L2, AURKB, TPTE2, TNFRSF25, MYH7B, LRRK1, SNTN, GRAP, STYK1, HELZ2, EFCAB3, DYNLL1, CDK8, ORC1, DYNC1I2, CEP57L1, MAD2L1, FGF5, BTG2, S100A1, PARD6B, AURKC, JUNB, TENT2, SOS1, RCBTB1, ACTR6, IFNW1, TNFRSF11A, TGFB3, MYH3, SRPK2, LATS1, YWHAH, DSCC1, CGN, TSPY8, EFCAB12, HS2ST1, CDC42BPB, CCNB3, CDCA4, RSF1, NANOS3, DNAH3, HDAC8, S100A9, SEPTIN7, TUBB6, SERTAD1, RALGPS1, SEPTIN8, MIA3, NAP1L3, RXRB, TP53BP1, TNFRSF6B, ANKRD49, ZSCAN9, SAE1, CMC4, CDC14C, CDC25A, MAP2K6, MYH10, ILK, KSR1, MYH15, FSCN2, DPF3, CD38, EIF2AK1, CDK15, ALS2, ANKS1B, RAPGEF3, RBBP8, CXCL5, MYO9A, CDC7, MTSS1, ITK, TNFRSF9, KATNB1, NCAPG, TRIP6, MS4A6A, KAT6A, MAP3K1, MYO10, MS4A1, GMNC, TGFA, TRIM36, SLFN12, ANAPC2, FES, MAP2K2, MAPK12, NUCKS1, NDN, MAPRE1, CTAGE1, EMC4, DBF4B, MYH6, INCA1, ILF2, IFNA17, RCBTB2, HIRA, STAG1, MAPK14, BTG1, SNAPC4, CCPG1, PSMD12, RCCD1, TUBA1C, NANOS1, PPBP, MYO1C, S100A3, MEI1, GOLGA5, NUFIP2, CEP57, CDC73, L3MBTL2, E4F1, ACTL7A, NDC1, SEPTIN4, MAPK3, CEP135, FASTKD3, CDC20B, ODF4, DDX11, ANKS1A, MCM8, ADAR, TNK1, TNFRSF14, MTSS2, DYNC1LI2, AREG, TFAP2E, DYNC1LI1, FANCC, ACTL7B, RASGRP1, BST1, TSPYL1, TOP2A, SERPINH1, MCM7, HSPE1-MOB4, MIA, DNAJA2, LST1, HMGN3, CTAGE6, SLFN11, PIM2, CDK11A, FPGT-TNNI3K, GPSM3, CDCA3, SESN2, CDK5RAP2, CDC123, HMGN4, NUB1, KAT5, CTAGE15, PHC1, HCK, MYO18B, RASGRF1, BCL6B, POLD2, PDGFD, RAPSN, MOB3C, PPP2CB, YES1, CCNE1, CCDC102A, CCNQ, MS4A15, PTEN, CDC23, MAPK13, OTUD5, YWHAG, DNAH17, TLK2, CDKN2A, PAK1, NAP1L4, TNFRSF21, DNAH7, MYO1A, ACTA2, PTK2B, CAPRIN1, ZFP36, KIF18A, RAPGEF5, METTL14, ABI2, ACTL6B, TNS2, S100G, ORC2, KIFAP3, IFNA6, SAMD11, TNK2, CDCA2, PDIK1L, TSC1, CABP5, S100A2, FGR, TUBE1, BIRC2, TP73, E2F3, TUBA3C, ORC5, MS4A5, TPX2, RBL1, PDS5B, DNAAF10, CCNG2, CXCL8, CSK, SERPINF1, MS4A6E, KRT18, SEPTIN12, CD27, CCNE2, CDK9, PSMD7, CALM1, SRPK3, SMC4, MYO1D, INTS13, CCDC157, MYH4, NR2C1, PARD6A, STK4, CDKL1, RAC1, IFNA7, TTF1, HMGN2, DNAI4, CDK1, CDC14A, SFN, SRC, CDK6, PGF, TUBB1, REC8, FASTKD5, NEK7, E2F7, OTOR, NEK5, MCMDC2, VEGFD, MAP4K3, MAP3K2, RASGRF2, TSPYL4, CSNK2B, FANCI, RAF1, VEGFB, RHOG, MYC, PCP2, CABP7, ACTL6A, MYO7A, TLK1, CABP1, MCM6, ZYX, LRRK2, PPP4C, CRNN, S100A12, SMC3, ACTL10, DRG1, PAK4, CCNI2, ACTB, RAD21L1, ACTR3B, TTK, PPP6C, TSPY10, CCNJL, PPP1CC, MAK, FRK, LYN, CDKL4, CTAGE9, HELZ, ING4, MBTD1, TNS3, PRKACA, DPF2, CKAP5, MYO1E, CDC25B, MAD2L2, CEP63, NCAPD2, CDCA8, ROCK2, DNAH5, AKAP9, MAP3K13, TMEM266, URGCP, TNFRSF11B, PPDPF, CCNG1, MINK1, CDK12, HDAC6, TOP3B, OTUD3, PSMD4, ACTR3C, ANAPC11, BRCA1, FASTKD4, E2F5, PROK1, SESN1, IFNA1, MS4A8, CETN2, GREM1, NEK11, JAK3, TNFRSF1B, NEK10, SASS6, ABI3, TESMIN, NDC80, PPP2CA, ADAD2, PDGFA, SERGEF, BIRC5, KHDRBS1, CD40, IFNA14, MYO6, PROK2, SEPTIN10, FGF4, OTUD6B, MAP3K8, OTUD4, PHF10, CXCL13, MAP4K2, RAPGEFL1, MYBBP1A, TEC, SSTR1, MLKL, MAP2K1, S100Z, ROCK1, PRKG2, TOP2B, LIMK1, PPEF1, TTC29, SLA2, SLFN13, NKG7, RAD9A, SCIMP, TSPYL5, SPZ1, TNFSF4, UBE2C, PSMD11, FGF14, DMTF1, STK10, MOB2, ZAP70, PRKACG, TOP3A, KAT7, CDK11B, RXRG, S100A13, CDKL2, EMP2, CDK5R2, RAD21, TNS1, DPF1, KIF18B, PELO, OSM, TENT4A, NR2E1, WEE2, L3MBTL1, C1orf21, RXRA, CKS1B, RTRAF, PRIM1, PPP1CA, CXCL3, GPSM1, TMEM250, DNAH11, BCCIP, ZNFX1, DNAI3, GADD45A, PSMD3, FAS, HDAC1, CDK4, SMC2, HDAC7, CCDC158, TUBGCP6, FGF16, TUBB8, JUND, ARAF, CCAR1, ESPL1, SLFNL1, CDK2AP1, PA2G4, MIS12, MOB1B, BIRC3, MIA2, PTK2, ANAPC7, TSPYL6, ACTR5, FGF22, CEP152, ZFR2, FGF9, SRMS, MAPK6, L3MBTL3, CDC25C, S100A14, CHEK1, SET, MAP2K5, EFCAB7, USP28, FGF1, CDK10, TUBA1A, KAT6B, PAK2, MCTS1, SMC1A, CLDND2, PDGFC, PPDPFL, FGF11, PPP3CA, YWHAZ, EMP1, SPIRE2, CABP4, KLHL9, ING1, MAP3K20, BTG3, RAE1, TSPY2, S100A5, MYO1H, FAM47E-STBD1, CEP250, SBK2, TUBA4B, IL11, ANAPC10, NRK, SPO11, PPP3CB, PDE4DIP, VEGFA, NUDCD3, THAP10, CALN1, IL23A, PKMYT1, TUBB4A, COIL, SYCP1, STK3, CCNA1, BTC, MS4A14, GEN1, TNNI3K, TNFRSF10D, NCBP2, FKBP15, FBXO5, CCDC102B, FGF2, POLM, MOV10L1, ZGRF1, MYH1, CDC42, NUDC, SRPK1, RGL2, DYNLT1, ORC3, MCM3, TPR, MNS1, DYNC2I2, TP63, FGF6, CILK1, PTTG2, MYO3B, RALGPS2, GADD45G, CALD1, MOB3A, ABL2, CDC50B, LEF1, EPGN, REV1, IFNK, SAMD13, NGFR, MTPAP, TESK1, CEP112, FGF23, POLL, MS4A2, MYO9B, LATS2, HDAC5, PAK3, IFNA10, MYO1G, TGFB1, ACTA1, S100B, ACTBL2, MAP3K3, SAPCD2, E2F8, PPP5C, SGK3, TPTE, EXO1, TGFB2, RAD17, CDC5L, CCND1, RGL3, ACTR1B, S100A11, PPP3CC, ING5, STK26, SLA, CXCL9, ABL1, BLK, CGNL1, FASTK, NBN, CDC42BPA, PHC3, BTG4, MYH11, FYN, WEE1, UPF1, STRADA, RASGRP3, VEGFC, AURKA, YWHAE, ASB6, TTC24, BCL6, SPAG5, LTBR, RAPGEF1, EIF2AK4, DBF4, MYH13, LIN54, CKS2, ACTL9, TXK, SGK2, FGF12, PSMD14, MOK, RCC1, MAD1L1, IL27, MAP4K5, SMARCB1, STK24, TMF1, TUBA4A, MYO16, CXCL11, IFNA8, S100A4, RASGEF1C, HBEGF, CDKN1C, RIPK1, IQGAP2, CLIP1, MS4A13, MS4A18, DRC8, CABP2, DNAH6, PIGU, RCC1L, SAMD1, NDEL1, BICC1, MCM9, NR2F1, RAC2, CDC20, UBE2T, PLK3, L3MBTL4, TESK2, CDC40, KAT8, RAD51AP2, ADAD1, EAPP, CCNL2, PF4, CROCC, ACTG2, MYO1B, SMC1B, PRKG1, MAP2K3, TP53, TAF1L, FGF20, MAP3K14, PMP22, YWHAQ, NEK6, PDGFB, CCNB2, GRAP2, MYH2, XIAP, FGF3, NAIP, PF4V1, CCDC171, PPEF2, DYNC1I1, CDC45, MYO7B, TNFRSF10C, CXCL1, JAK2, CLASP2, TP53BP2, RHOU, HDAC9, TFAP2B, NEK4, GRB2, STK35, ERCC4, PIM3, MAPRE3, CCND3, SUPT16H, CCNK, FGF19, MAP3K11, TNFRSF10A, SSTR4, CEND1, TUBGCP4, TUBGCP2, MEIOB, NR2C2, MRPL41, RELT, POLI, KSR2, TAOK3, TNFRSF18, AUNIP, RAPGEF6, RGL4, FASTKD1, NAP1L5, POLH, TWNK, CDKN2D, GMNN, NEK8, LPP, NEK2, ZFP36L2, TFAP2C, DYNLT3, MYH9, PSME3, MYO1F, MYH7, ADAT1, DNAH14, CIT, TSPY4, S100A7, DYNC1H1, TAOK1, TSPYL2, RGCC, FGF13, PARD6G, ANAPC1, RAC3, CNOT12, PAK6, MAP2K4, CXCL2, NAP1L1, CLIP4, OTUD1, RASGEF1B, SSTR2, RPRD1B, HUS1, TUBG2, SSBP1, TNFRSF1A, RGL1, HDAC2, CDCA7, EIF3F, IFNA5, HDAC4, MYO5C, AQR, SEPTIN9, FBXO43, TSGA10, FGF10, S100A8, CCNJ, TUBA8, S100A6, ACTC1, EFCAB9, MAPK15, PIN1, CDK2, E2F1, IFNE, RAD9B, SEPTIN11, S100A16, CDK14, ZFP36L1, DUSP22, TUT4, NEK1, SOS2, ACTR3, CCNO, SCMH1, LIMK2, OTUD6A, AIF1, CDK13, CDC16, MYO5B, DYNLL2, FZR1, NUDCD2, MYCBP2, IQGAP1, NEK9, MAP3K10, MAP3K19, SEPTIN5, RAPGEF4, GADD45B, HNF4G, SCML2, DNAL4, SESN3, MYO19, MCM5, RAD51D, TUBA3E, RB1, JAK1, RAD51, S100A7A, STAG2, RAD50, ANAPC4, CCNA2, MOS, CDC27, MAP3K9, ACTR10, MYB, CCND2, HDAC10, SAMD7, CETN1, MAPK8, CEP55, SLFN12L, EIF2AK3, TUBA1B, MYO5A, RBL2, DNAH2, SCML1, FGF7, PAK5, MUS81, WDR62, CDCA7L, SEPTIN3, CETN3, TAOK2, PHC2, AIF1L, MATK, CDC42BPG, NLK, CLIP3, MAPK9, SYK, RPGR, CALML4, MOB1A, CTAGE8, BRIP1, MAPK7, ESCO2, MAPK4, GSK3A, MCRS1, CCNB1IP1, CDK5RAP3, CDK16, TUBB2B, TUT7, PAFAH1B1, FASTKD2, MAPK11, STRN3, CDK5R1, RASGEF1A, TUBD1, TOGARAM1, CDKN1B, KIAA1671, CCNT1, CALML6, GSK3B, ACTRT2, MYH8, LIM2, CALML5, STAG3, DUSP15, S100P, ENOX1, TUBAL3, RBBP8NL, ZFR, IFNA16, HUS1B, RAD1, MCIDAS, MCM4, MAP3K12, ESCO1, GSG1, CCNP, CDK18, PRKACB, ZNF830, HMGN1, CDC50A, GPSM2, PPP1R13B, YWHAB, GAPT, CDKN1A, MOV10, CDK19, DYNC2I1, PSMD13, CDKN2B, CINP, HNF4A, MAP4K1, PCNT, TUBB4B, DNTT, TUBGCP3, TUBG1, CCNF, CDK5, DNAH10, NUF2, IQGAP3, CLASP1, MAPK10, CXCL10, CCNH, FTH1, ACTG1, MCM2, PSME2, MAEL, ORC6, ING3, STK25, SERTAD2, BUB3, PHB2, RIPK2, MOB3B, MTCP1, CCNT2, TNFRSF13B, MYO3A, CLCF1, CEP128, BMX, HVCN1, HDAC11, TSPY3, MAP4K4, ACTL8, SPIRE1, CDC14B, ZNF326, SCLT1, CCNB1, PHB1, RCC2, RASGRP4, MAPK1, MOB4, TUT1, BRAF, SEPTIN6, LCK, NR2F6, SEPTIN1, SLK, TFAP2D, NLRC4, PDS5A, RAD51B, NR2F2, IFNA4, RASGRP2, MYBL1, SFMBT1, TAF1, TOGARAM2, TFAP2A, CCAR2, CDK3, MNAT1, DNHD1, XRCC2, SETX, RTEL1, ACTR1A, CLIP2, TYK2, ZW10, NEK3
